Paper: PMC11840982
Gene lists read by software from the paper's tables and supplementary files (Rummagene). Names were converted to human gene symbols, whatever the organism studied; row order is not kept.

Column: 11658_2025_701_MOESM1_ESM.docx-0-Genes
Genes (5): PROM1, ITGB1, GAPDH, CD34, POU5F1
